Paper: PMC4679355
Source: Rummagene, which extracts columns of genes from supplementary tables. Genes are given as human symbols even where the study used another organism, and not in the table's order.

Column: thnov06p0065s1.xlsx-Table_S1-Unnamed_2
Caption: glycosylation consensus sequence of N-X-S/T (where X is an amino acid except for proline) (**Additional File 1**)  Table S1- Quantified glycopeptides from the Triple SILAC glycoproteomic analysis. Table S2 - Identified glycosite with matching MS/MS spectra.Table S3 - Quantified proteins from Double SILAC analysis  Click here for additional data file
Genes (79): ACP2 ALCAM ANO6 APMAP ASAH1 ASPH BSG BTN3A3 CD109 CD276 CD44 CD47 CD63 CDCP1 CLDND1 CLN5 CLPTM1 CLPTM1L COLGALT1 CREG1 CTSA CTSC CTSD DSG2 EGFR EMC1 F3 GAA GLB1 GLG1 GNS GOLM1 HEXA HS2ST1 HYOU1 ICAM1 ITGA2 ITGA3 ITGAV ITGB1 LAMB1 LAMB3 LAMC1 LAMP1 LAMP2 LCN2 LGALS3BP LMBRD1 LRP1 MPZL1 MPZL2 NCEH1 NPTN NUP210 P2RX4 PIGS PLOD2 PLXNB2 PON2 PRNP PSAP PTGS2 PTK7 SIL1 SLC39A6 SLC3A2 SLC7A1 SSR1 STIM1 STT3B SUN1 SUN2 TM9SF3 TMEM106B TMEM87B TPBG TPP1 TSPAN3 TSPAN6

Column: thnov06p0065s1.xlsx-Table_S3-Unnamed_1
Genes (6): ACTB CLPTM1 CREG1 KRAS NRAS TMEM106B
